Source: Rummagene, which extracts columns of genes from supplementary tables. Genes are given as human symbols even where the study used another organism, and not in the table's order.

Genes (10): ATP5PF F10 F11 F12 F2 F3 F5 F7 F8 F9
Column: ao5c06856.nxml-1-formulation

Paper: PMC12461373
